Paper: PMC6020475
Source: Rummagene, which extracts columns of genes from supplementary tables. Genes are given as human symbols even where the study used another organism, and not in the table's order.

Column: sys003182241st1.xlsx-Table_S1-Sample_pool
Genes (5): C4B CS RB1CC1 SLC38A3 SLC38A5
